Source: Rummagene, which extracts columns of genes from supplementary tables. Genes are given as human symbols even where the study used another organism, and not in the table's order.

Genes (8): BAX, NOX5, GAPDH, SOD1, ROMO1, BCL2, SMOX, SMCP
Column: antioxidants-13-00672.nxml-Table_1-Gene

Paper: PMC11201202
